Paper: PMC8854688
Source: Rummagene, which extracts columns of genes from supplementary tables. Genes are given as human symbols even where the study used another organism, and not in the table's order.

Column: 41398_2022_Article_1822.nxml--Unnamed_3
Caption: correction, a total of 6 GWS CpG sites were associated with current PTSD (Table **3A**)  Genome-wide significant DNA methylation sites associated with PTSD in U.S. veteransGene symbolDYNC1H1RAMP3AP2B1DAZAP2CREBZFSENP7GTF2IRD1CD55
Genes (8): AP2B1, CD55, CREBZF, DAZAP2, DYNC1H1, GTF2IRD1, RAMP3, SENP7

Column: 41398_2022_1822_MOESM1_ESM.docx-2-Gene_Symbol
Caption: Quantile-quantile plots are shown in Supplementary Fig. **1**  Supplementary material
Genes (5): AP2B1, CREBZF, DAZAP2, DYNC1H1, RAMP3
